Paper: PMC12702012
Source: Rummagene, which extracts columns of genes from supplementary tables. Genes are given as human symbols even where the study used another organism, and not in the table's order.

Column: ijmsv23p0001s1.pdf-0-DUB_gene
Genes (7): OTUD6B, USP37, USP49, USP47, USP35, GAPDH, USP36
